Gene lists read by software from the paper's tables and supplementary files (Rummagene). Names were converted to human gene symbols, whatever the organism studied; row order is not kept.

Genes (10): CBR1, IL6, MGLL, MMP1, MMP13, MMP3, NFKB1, PTGS2, RPL13, TBP
Column: fphar-15-1488254.nxml-TABLE_1-Gene

Paper: PMC11664362
